Source: Rummagene, which extracts columns of genes from supplementary tables. Genes are given as human symbols even where the study used another organism, and not in the table's order.

Genes (120): TMIGD2, CXCR3, CXCR2, CCL1, CCL13, CCL18, CD70, IL6, CCL8, TNFSF13, CCL3, CXCL8, TNFRSF17, CCR2, PVR, CCL19, BTNL2, LTA, CCL7, CXCL3, TNFRSF13C, TNFSF15, B2M, HLA-G, KLRK1, CCR7, CX3CL1, CCR5, HLA-DRA, XCL2, TAP2, HLA-DQA2, NT5E, CX3CR1, CD276, CCR1, TNFSF9, CCL28, HLA-C, CCL27, HLA-B, CCL26, HLA-A, HLA-DRB1, TNFSF18, CXCR5, TNFRSF18, TNFSF14, TNFRSF13B, CCL20, TNFRSF9, CD28, CCL22, XCL1, XCR1, CXCL2, TNFRSF14, HLA-DMA, ICOS, CD40LG, CD80, TAP1, HLA-E, CCL14, CCL25, TNFSF13B, CD40, CCL5, CCL4, CXCR4, CCL24, CCR4, CCL23, TAPBP, RAET1E, CXCL5, CCL16, HHLA2, HLA-DOB, HLA-DMB, MICB, ULBP1, HLA-DPB1, CXCL9, HLA-DPA1, KLRC1, HLA-DQA1, CCR10, CXCR1, ENTPD1, CXCL14, CCR9, IL6R, CCR6, CXCL16, CCR3, HLA-F, CCL15, TNFRSF8, CD27, TNFRSF25, CXCL12, CD48, CCL2, CCL21, CXCR6, CXCL6, TNFRSF4, CXCL13, CXCL10, TNFSF4, CCL11, IL2RA, CXCL11, ICOSLG, HLA-DOA, CD86, CCL17, CXCL17, CXCL1
Column: mmc5.txt--ID

Paper: PMC10825448
